Source: Rummagene, which extracts columns of genes from supplementary tables. Genes are given as human symbols even where the study used another organism, and not in the table's order.

Genes (7): F8 F7 F3 ATP5PF F2 F5 F9
Column: main.nxml--Column_fraction
Caption: column chromatography was subjected to determine antifungal activity against plant pathogenic fungus A. Solani. **Table 8**  Antifungal activity of column fraction (1–10 numbers) of alcohol extract of Thevetia peruviana leaf extraction against Alternaria solaniF1F2F3F4F5F6F7F8F9Control (Water)

Paper: PMC7815652
